Paper: PMC13590588
Gene lists read by software from the paper's tables and supplementary files (Rummagene). Names were converted to human gene symbols, whatever the organism studied; row order is not kept.

Column: 41398_2026_4183_MOESM1_ESM.docx-2-Gene
Genes (7): CRY2 CLOCK BMAL1 CRY1 PER2 PER3 PER1
